Paper: PMC11443424
Gene lists read by software from the paper's tables and supplementary files (Rummagene). Names were converted to human gene symbols, whatever the organism studied; row order is not kept.

Column: Table1.xlsx-SDS-extracts-Unnamed_23
Genes (1599): A1BG, A2M, AAK1, AAMDC, AARS1, AASS, ABAT, ABCB7, ABCE1, ABHD10, ABHD11, ABHD16A, ABI3BP, ABLIM1, ACAA1, ACAA2, ACAD8, ACAD9, ACADM, ACADS, ACADSB, ACADVL, ACAT1, ACBD3, ACO1, ACO2, ACOT1, ACOT11, ACOT13, ACOT9, ACP1, ACSF2, ACSL1, ACSS1, ACSS3, ACTA1, ACTA2, ACTB, ACTL6A, ACTN1, ACTN2, ACTN4, ACTR1A, ACTR1B, ACTR2, ACTR3, ACY1, ACYP2, ADA, ADD1, ADH1B, ADH5, ADHFE1, ADIPOQ, ADPRHL1, ADRM1, ADSL, ADSS1, AFG3L2, AFM, AGL, AGRN, AHCY, AHNAK, AHSG, AIF1L, AIFM1, AIP, AK1, AK2, AK3, AKAP12, AKAP13, AKR1A1, AKR1B1, AKR1C3, AKR7A2, ALAD, ALB, ALDH1A1, ALDH1B1, ALDH2, ALDH3A2, ALDH4A1, ALDH5A1, ALDH6A1, ALDH7A1, ALDH9A1, ALDOA, ALDOC, AMBP, AMT, ANK1, ANK2, ANK3, ANKRD1, ANKRD2, ANP32A, ANXA1, ANXA11, ANXA2, ANXA3, ANXA4, ANXA5, ANXA6, ANXA7, AOC3, AP2A1, AP2B1, AP2M1, APCS, APEH, APLP2, APMAP, APOA1, APOA2, APOA4, APOB, APOBEC2, APOC1, APOC2, APOC3, APOD, APOE, APOL2, APOO, APOOL, APPL1, APRT, ARCN1, ARF3, ARF4, ARF6, ARHGAP1, ARHGDIA, ARHGDIB, ARL3, ARL6IP5, ARMC1, ARMCX2, ARPC2, ARPC5, ARSA, ARSB, ART3, ARVCF, ASAH1, ASPH, ASPN, ASS1, ATAD1, ATAD3A, ATIC, ATL3, ATP1A1, ATP1A2, ATP1A3, ATP1B1, ATP2A2, ATP2B4, ATP5F1A, ATP5F1B, ATP5F1C, ATP5F1D, ATP5IF1, ATP5ME, ATP5MF, ATP5MG, ATP5PB, ATP5PD, ATP5PF, ATP5PO, ATP6V1A, ATP6V1B2, ATP6V1E1, ATPAF1, ATPAF2, AUH, AZGP1, B2M, BABAM1, BAG2, BAG3, BAG6, BANF1, BCAM, BCAP31, BCAT2, BCKDHA, BCKDHB, BCL2L13, BCO2, BDH1, BGN, BLMH, BLVRB, BOLA3, BPGM, BPHL, BPNT1, BRK1, BSG, C11orf58, C1QBP, C3, C6, C9, CA1, CA2, CACNA2D1, CALD1, CALR, CALU, CAMK2B, CAMK2D, CAND1, CANX, CAP1, CAP2, CAPN1, CAPN2, CAPNS1, CAPZA1, CAPZA2, CAPZB, CARS2, CASQ2, CAST, CAT, CAV1, CBR4, CBX1, CCDC127, CCDC141, CCDC51, CCDC90B, CCDC93, CCS, CCT2, CCT3, CCT4, CCT5, CCT6A, CCT7, CCT8, CD34, CD36, CD44, CD59, CD81, CDC37, CDC42, CDH13, CDH2, CDH5, CDK5RAP3, CES1, CES2, CFB, CFH, CFL1, CFL2, CHCHD3, CHCHD4, CHCHD6, CHP1, CIAPIN1, CISD1, CKAP4, CKAP5, CKB, CKM, CKMT2, CLGN, CLIC1, CLIC4, CLINT1, CLPB, CLPP, CLTA, CLTB, CLTC, CLU, CLYBL, CMBL, CMPK1, CMYA5, CNBP, CNDP2, CNN1, CNPY3, CNPY4, COA4, COA6, COBL, COL14A1, COL15A1, COL18A1, COL1A1, COL1A2, COL6A1, COL6A2, COL6A3, COMP, COMT, COPA, COPB1, COPB2, COPE, COPG1, COPS2, COPS3, COPS4, COPS5, COPS6, COPS7A, COPS8, COPZ1, COQ3, COQ5, COQ6, COQ7, COQ9, CORO1C, COX17, COX4I1, COX5A, COX5B, COX6B1, COX6C, COX7A1, COX7A2, COX7A2L, COX7C, COXFA4, CP, CPNE3, CPOX, CPQ, CPT1B, CPT2, CPVL, CRAT, CRELD1, CRIP2, CRK, CRKL, CRYAB, CRYL1, CRYM, CRYZ, CS, CSNK2B, CSRP3, CST3, CSTB, CTNNA1, CTNNA3, CTNNB1, CTNND1, CTSB, CTSD, CTSG, CTSZ, CTTN, CUL1, CUL2, CUL3, CUTA, CUX1, CYB5A, CYB5B, CYB5R1, CYB5R3, CYC1, CYCS, CZIB, DAG1, DAP3, DARS1, DBI, DBT, DCAF8, DCD, DCN, DCTN1, DCTN2, DCTN3, DCXR, DDAH2, DDB1, DDOST, DDT, DDX1, DDX17, DDX19B, DDX39B, DDX3X, DDX6, DECR1, DES, DFFA, DGUOK, DHRS4, DHRS7, DHTKD1, DHX9, DIABLO, DLAT, DLD, DLG1, DLST, DMAC2L, DMD, DNAJA2, DNAJA3, DNAJB2, DNAJB4, DNM1L, DNM2, DPP7, DPYSL2, DPYSL3, DSG2, DSP, DSTN, DTNA, DUSP3, DYNC1H1, DYNC1I1, DYNC1I2, DYNC1LI1, DYNC1LI2, DYNLL2, DYNLRB1, DYSF, EARS2, ECH1, ECHDC1, ECHDC2, ECHDC3, ECHS1, ECI1, ECI2, EEF1A1, EEF1A2, EEF1B2, EEF1D, EEF1G, EEF2, EFEMP1, EFHD1, EHBP1L1, EHD1, EHD2, EHD3, EHD4, EIF2S1, EIF3A, EIF3B, EIF3CL, EIF3F, EIF3G, EIF3H, EIF3I, EIF3K, EIF4A1, EIF4A2, EIF4A3, EIF4B, EIF4G1, EIF4G2, EIF4H, EIF5, EIF5A, EMC10, EMILIN1, EML1, EML2, ENAH, ENDOD1, ENG, ENO1, ENO2, ENO3, ENPP4, ENTPD1, EPB41, EPB41L2, EPB42, EPDR1, EPHX1, EPHX2, EPN1, EPS15L1, ERAP1, ERC1, ERGIC1, ERH, ERLEC1, ERP29, ERP44, ESAM, ESD, ESYT1, ETFA, ETFB, ETFDH, ETHE1, EZR, F13A1, F2, F9, FABP3, FABP4, FABP5, FAH, FAHD1, FAHD2A, FAM114A2, FAM120A, FAM162A, FARSB, FBLN1, FBLN2, FBN1, FDPS, FDX1, FECH, FERMT2, FGA, FGB, FGG, FH, FHIT, FHL1, FHL2, FIS1, FKBP1A, FKBP2, FKBP3, FKBP9, FLNA, FLNB, FLNC, FLOT1, FLOT2, FMOD, FN1, FN3K, FSCN1, FTH1, FTL, FUBP1, FUNDC2, FXN, G3BP1, GAA, GALM, GALT, GANAB, GAP43, GAPDH, GATC, GATM, GBE1, GBP1, GC, GCDH, GCSH, GDI1, GDI2, GET3, GFM1, GFM2, GGT5, GJA1, GLG1, GLO1, GLOD4, GLRX, GLRX3, GLRX5, GLS, GLUD1, GM2A, GNA11, GNAI2, GNAO1, GNAS, GNB1, GNB2, GNG7, GNPDA1, GNS, GOLIM4, GORASP2, GOT1, GOT2, GPC1, GPD1L, GPI, GPNMB, GPS1, GPT, GPX1, GPX3, GPX4, GRB2, GRHPR, GRN, GRPEL1, GRSF1, GSN, GSR, GSS, GSTK1, GSTM2, GSTM3, GSTO1, GSTP1, GSTZ1, GUSB, GYG1, GYS1, H1-0, H1-4, H2AC7, H2AZ1, H2BC11, H2BC12, H6PD, HACL2, HADH, HADHA, HADHB, HAGH, HARS1, HARS2, HBB, HBD, HCCS, HDGF, HDHD3, HEBP1, HEBP2, HEXA, HEXB, HGS, HHATL, HIBADH, HIBCH, HINT1, HINT2, HK1, HLA-A, HLA-DRB5, HMGB2, HMGCL, HMOX2, HNRNPA1, HNRNPA2B1, HNRNPC, HNRNPD, HNRNPF, HNRNPH1, HNRNPH3, HNRNPK, HNRNPL, HNRNPM, HNRNPR, HNRNPU, HNRNPUL2, HOOK3, HP, HPCAL1, HPRT1, HPX, HRC, HRG, HRNR, HSCB, HSD17B10, HSD17B12, HSD17B4, HSD17B8, HSDL2, HSP90AA1, HSP90AB1, HSP90B1, HSPA2, HSPA4, HSPA4L, HSPA5, HSPA8, HSPA9, HSPB1, HSPB3, HSPB6, HSPB7, HSPB8, HSPD1, HSPE1, HSPG2, HYOU1, IAH1, IARS2, IBA57, IDE, IDH1, IDH2, IDH3A, IDH3B, IDH3G, IGFBP7, ILF2, ILF3, ILK, IMMT, IMPA1, IQGAP1, ISCA2, ISCU, ISOC1, ISOC2, ITGA1, ITGA2B, ITGA6, ITGA7, ITGAV, ITGB1, ITGB3, ITIH1, ITIH2, ITIH4, IVD, JPH2, JUP, KANK2, KARS1, KCTD12, KDSR, KGD4, KHDRBS1, KHSRP, KIAA1217, KIF5B, KLC1, KNG1, KPNA4, KPNB1, KRT1, KRT10, KRT2, KRT5, KRT9, KTN1, L2HGDH, LACTB, LACTB2, LAMA2, LAMA4, LAMA5, LAMB1, LAMB2, LAMC1, LAMP1, LAMTOR1, LAMTOR2, LAMTOR5, LANCL1, LAP3, LASP1, LDB3, LDHA, LDHB, LDHD, LEMD2, LETM1, LGALS1, LGALS3, LGALS3BP, LIMCH1, LIMS1, LMAN1, LMAN2, LMCD1, LMNA, LMNB2, LMO7, LMOD2, LNPEP, LONP1, LPL, LPP, LRP1, LRPAP1, LRPPRC, LRRC47, LSM2, LSS, LTA4H, LTBP2, LTBP4, LUM, LYPLA1, LYPLAL1, LYRM1, LYRM4, LYRM7, M6PR, MACROD1, MACROH2A1, MANF, MAOA, MAOB, MAP1B, MAP2K2, MAP4, MAP7D1, MAPRE2, MAT2A, MATR3, MB, MCAM, MCCC1, MCCC2, MCEE, MDH1, MDH2, ME1, ME2, ME3, MECR, MEMO1, MFAP4, MFAP5, MFGE8, MFN2, MGLL, MGST3, MIA3, MICOS13, MIF, MIPEP, MIX23, MLIP, MLST8, MLYCD, MMAB, MMRN1, MMRN2, MMUT, MOB4, MPI, MPST, MRC2, MRPL11, MRPL12, MRPL44, MRPL46, MRPL48, MRPL49, MRPS18B, MRPS22, MRPS23, MRPS25, MRPS26, MRPS27, MRPS28, MRPS7, MRRF, MSN, MSRA, MSRB2, MT-ATP6, MT-CO2, MTAP, MTARC2, MTHFD1, MTX2, MXRA7, MYBPC3, MYH10, MYH11, MYH14, MYH6, MYH7, MYH9, MYL2, MYL3, MYL4, MYL6, MYL6B, MYL7, MYL9, MYLK3, MYO1C, MYOM1, MYOM2, MYOM3, MYOZ2, MYPN, NACA, NAMPT, NAP1L1, NAP1L4, NAPA, NAPG, NARS1, NASP, NCAM1, NCEH1, NDRG1, NDRG2, NDRG4, NDUFA10, NDUFA12, NDUFA13, NDUFA2, NDUFA3, NDUFA5, NDUFA6, NDUFA7, NDUFA8, NDUFA9, NDUFAB1, NDUFAF1, NDUFAF2, NDUFAF3, NDUFAF4, NDUFAF5, NDUFAF6, NDUFB10, NDUFB11, NDUFB3, NDUFB4, NDUFB5, NDUFB6, NDUFB7, NDUFB8, NDUFB9, NDUFS1, NDUFS2, NDUFS3, NDUFS4, NDUFS5, NDUFS6, NDUFS7, NDUFS8, NDUFV1, NDUFV2, NDUFV3, NEBL, NENF, NES, NEXN, NFS1, NFU1, NHERF2, NHLRC2, NIBAN1, NID1, NID2, NIF3L1, NIPSNAP1, NIPSNAP3A, NIPSNAP3B, NIT1, NIT2, NLRX1, NME1, NME3, NNT, NOL3, NONO, NPC2, NPEPPS, NPLOC4, NPM1, NPTN, NPY, NQO2, NRAP, NRP1, NSF, NSFL1C, NT5C, NUBPL, NUCB1, NUCB2, NUCLEOLIN, NUDC, NUDT19, NUDT9, NUTF2, OBSCN, OCIAD1, OGDH, OGN, OLA1, OPA1, OPLAH, OPTN, ORM1, OSBP, OTUB1, OXCT1, OXSM, OXSR1, P4HA1, P4HA2, P4HB, PA2G4, PABPC1, PABPC4, PACSIN2, PACSIN3, PAFAH1B1, PAICS, PAK2, PALLD, PALM, PALMD, PAPLN, PARK7, PARP1, PARVA, PARVB, PBXIP1, PCBD1, PCBD2, PCBP1, PCBP2, PCCA, PCCB, PCMT1, PCYOX1, PCYT2, PDAP1, PDCD5, PDCD6IP, PDE1C, PDHA1, PDHB, PDHX, PDIA3, PDIA4, PDIA6, PDK1, PDK2, PDLIM1, PDLIM3, PDLIM5, PDLIM7, PDP1, PDPR, PEA15, PEBP1, PFDN1, PFDN2, PFDN4, PFDN5, PFDN6, PFKL, PFKM, PFKP, PFN1, PGAM2, PGD, PGK1, PGM1, PGM2, PGM5, PGP, PGRMC2, PHB1, PHB2, PHPT1, PICALM, PITPNA, PITRM1, PKM, PKP2, PLAA, PLCL1, PLCXD3, PLEC, PLG, PLIN2, PLIN3, PLIN4, PLN, PLS3, PLXDC2, PML, PMPCA, PMPCB, PNP, PNPT1, POFUT1, PON1, POPDC1, POR, POSTN, PPA1, PPA2, PPFIBP1, PPIA, PPIB, PPIF, PPIL1, PPM1K, PPME1, PPP1CA, PPP1CB, PPP1R12A, PPP1R12B, PPP1R12C, PPP1R13L, PPP1R14C, PPP1R2, PPP1R3A, PPP1R7, PPP2CA, PPP2R1A, PPP2R2A, PPP2R5A, PPP5C, PPT1, PRCP, PRDX1, PRDX2, PRDX3, PRDX4, PRDX5, PRDX6, PRELP, PREP, PREPL, PRKACA, PRKAG2, PRKAR1A, PRKAR2A, PRKAR2B, PRKCSH, PROS1, PRPF19, PRPH, PRPS1, PRRC1, PRXL2A, PSAP, PSMA1, PSMA2, PSMA3, PSMA4, PSMA5, PSMA6, PSMA7, PSMB1, PSMB10, PSMB2, PSMB3, PSMB4, PSMB5, PSMB6, PSMB7, PSMB8, PSMC1, PSMC2, PSMC3, PSMC4, PSMC5, PSMC6, PSMD1, PSMD11, PSMD12, PSMD13, PSMD14, PSMD2, PSMD3, PSMD4, PSMD6, PSMD7, PSMD8, PSMD9, PSME1, PSME2, PTBP1, PTCD3, PTGDS, PTGES2, PTGES3, PTGFRN, PTGR1, PTGR2, PTGR3, PTMA, PTPN1, PTPN11, PUF60, PURA, PURB, PVR, PYGB, PYGM, PYURF, QDPR, RAB10, RAB11B, RAB14, RAB18, RAB1A, RAB1B, RAB21, RAB2A, RAB5B, RAB6A, RAB7A, RABEP1, RABGAP1L, RAC1, RAD23B, RALY, RAN, RANBP1, RAP1A, RAP1B, RBBP7, RBP4, RCN1, RCN3, RDH13, RDH14, RDX, REEP5, RETN, REXO2, RFTN1, RHOA, RNH1, RNPEP, RO60, RPA3, RPL10A, RPL11, RPL12, RPL14, RPL17, RPL22, RPL31, RPL4, RPL7, RPL7A, RPL8, RPL9, RPLP0, RPLP1, RPLP2, RPN1, RPN2, RPS10, RPS14, RPS18, RPS19, RPS2, RPS20, RPS21, RPS24, RPS27A, RPS3, RPS3A, RPS4X, RPS5, RPS6, RPS7, RPSA, RRAGC, RRAS, RRAS2, RSU1, RTN3, RTN4, RTN4IP1, RUVBL1, RUVBL2, RYR2, S100A1, S100A10, S100A11, S100A13, S100A4, S100A6, S100A8, S100A9, SAA1, SACM1L, SAMM50, SAR1A, SAR1B, SARS2, SBDS, SCARB2, SCCPDH, SCFD1, SCO1, SCP2, SCRIB, SCRN1, SCRN2, SDHA, SDHAF2, SDHB, SDR39U1, SEC13, SEC22B, SEC23A, SEC31A, SELENBP1, SEPTIN11, SEPTIN7, SEPTIN8, SEPTIN9, SERBP1, SERPINA1, SERPINA3, SERPINB1, SERPINB6, SERPINC1, SERPINF2, SERPING1, SERPINH1, SET, SETD7, SF3A1, SF3B1, SF3B3, SFXN1, SGCA, SGCB, SGCD, SGCE, SGCG, SGTA, SH3BGR, SH3BGRL, SH3BGRL3, SH3GLB1, SH3GLB2, SHMT2, SIAE, SIRT3, SIRT5, SKIC8, SKP1, SLC16A1, SLC25A11, SLC25A12, SLC25A20, SLC25A24, SLC25A3, SLC25A4, SLC25A5, SLC2A1, SLC2A4, SLC35A4, SLC4A1, SLC8A1, SLIRP, SLMAP, SMTN, SMYD1, SMYD2, SNCG, SND1, SNRPD2, SNTA1, SNX1, SNX5, SNX6, SOD1, SOD3, SORBS1, SORBS2, SPAG9, SPARCL1, SPATA20, SPG7, SPHKAP, SPR, SPRYD4, SPTA1, SPTAN1, SPTB, SPTBN1, SRI, SRL, SRP54, SRP68, SRSF1, SSB, SSBP1, SSPN, ST13, STAM, STARD7, STAT3, STBD1, STIP1, STMN1, STOM, STOML2, STRAP, STRN, STRN3, STUB1, STX7, STXBP1, STXBP3, SUCLA2, SUCLG1, SUCLG2, SUN1, SUN2, SUOX, SUPV3L1, SVIL, SYAP1, SYNCRIP, SYNE1, SYNJ2BP, SYNM, SYNPO, SYNPO2, SYNPO2L, TACC2, TACO1, TAGLN, TAGLN2, TALDO1, TARDBP, TARS1, TATDN1, TBC1D4, TBCA, TBCB, TCAP, TCOF1, TCP1, TESC, TF, TFAM, TFG, TGFBI, TGM2, THBS1, THBS4, THRAP3, TIMCC, TIMM10, TIMM13, TIMM21, TIMM44, TIMM50, TIMM8A, TIMM8B, TIMM9, TIMMDC1, TIMP3, TJP1, TKT, TLN1, TLN2, TMED2, TMED9, TMEM109, TMEM143, TMEM65, TMLHE, TMOD1, TMPO, TMSB4X, TMX3, TMX4, TNC, TNNC1, TNNI1, TNNI3, TNNT2, TNPO1, TNS1, TNXB, TOLLIP, TOM1, TOM1L2, TOR1AIP1, TPD52L2, TPI1, TPM1, TPM2, TPM3, TPM4, TPP1, TPP2, TPR, TPT1, TRAP1, TRAPPC3, TRIAP1, TRIM28, TRIM54, TRIM55, TRMT10C, TSG101, TSLIG3B, TSN, TST, TTC38, TTN, TTR, TUBA1A, TUBA4A, TUBB, TUBB4B, TUBB6, TUFM, TWF2, TXLNA, TXLNB, TXN, TXN2, TXNDC5, TXNL1, TXNRD1, TXNRD2, UBA1, UBA6, UBAP2L, UBE2L3, UBE2N, UBE2Z, UBQLN1, UBQLN2, UBXN1, UCHL1, UCHL3, UCHL5, UGGT1, UGP2, UNC45B, UQCR10, UQCRB, UQCRC1, UQCRC2, UQCRFS1, UQCRH, UQCRQ, USO1, USP14, USP5, UTRN, VAPA, VAPB, VASP, VAT1, VAT1L, VBP1, VCAN, VCL, VCP, VDAC1, VDAC2, VDAC3, VIM, VPS25, VPS29, VPS35, VPS45, VTN, VWF, WARS1, WASF2, WDR1, WDR44, WFS1, XIRP1, XIRP2, XPNPEP1, XRCC5, XRCC6, YES1, YWHAB, YWHAE, YWHAG, YWHAH, YWHAQ, YWHAZ, ZYX

Column: Datasheet1.docx-1-Gene_name
Genes (44): AGRN, ANXA1, ANXA2, ANXA3, BGN, C1QA, C1QB, CLEC14A, CLEC3B, COL12A1, COL1A1, COL28A1, COL3A1, CSPG4, CTSG, CTSL, EFEMP1, F13A1, FBLN1, FGG, HABP2, HCFC1, IGFBP7, ITIH3, LAMA4, LAMB1, LAMB2, LGALS3, LTBP4, MFGE8, OGN, S100A10, S100A13, S100A4, SERPINA3, SERPINA6, SERPINB6, SERPINB9, SERPINE2, SERPINH1, SLPI, SPARCL1, THBS4, VCAN

Column: Datasheet1.docx-2-Gene_name
Genes (35): A2M, AMBP, BGN, CCN1, COL1A2, COL4A2, COL5A1, COL5A2, COL6A1, CST3, CSTB, DCN, FBN1, FGA, FGB, HAPLN1, HSPG2, ITIH1, ITIH2, LAMA2, LAMA4, LAMB1, LAMB2, LGALS3, LTBP1, LUM, MFGE8, MMRN2, PLG, SERPINA1, SERPINC1, TGM2, THSD4, TNC, VCAN
